Paper: PMC7859920
Source: Rummagene, which extracts columns of genes from supplementary tables. Genes are given as human symbols even where the study used another organism, and not in the table's order.

Column: or-45-03-0857.nxml--Gene_symbol; or-45-03-0857.nxml--Gene_symbol_1
Caption: FGF2, CDKN1A, BMP2, C3, and DLG4, while it correlated positively with WDTC1 and GM2A (**Table II**)  Differentially expressed hub genes in PLCE1 siRNA-treated ESCC cells compared with control cellsWDTC1HSPA5NSFFGF2CDKN1ABMP2GM2AC3DLG4
Genes (9): BMP2, C3, CDKN1A, DLG4, FGF2, GM2A, HSPA5, NSF, WDTC1
